Source: Rummagene, which extracts columns of genes from supplementary tables. Genes are given as human symbols even where the study used another organism, and not in the table's order.

Genes (21): IL1B, DUSP1, KLF6, PLG, JUNB, ZFP36, FOSB, HBEGF, EGR1, NR4A1, FOS, MMP2, EGR3, IER2, SERPINE1, FOSL2, CD44, FOSL1, JUN, BTG2, NR4A2
Column: BMRI2019-8794013.nxml--Gene_symbol
Caption: were identified as hub genes, and their names and MCODE scores are shown in **Table 1**  Functional roles of 21 hub genesCD44FOSBZFP36IER2FOSL2MMP2FOSL1EGR3EGR1BTG2NR4A1FOSHBEGFJUNBIL1BJUNDUSP1NR4A2KLF6PLGSERPINE1

Paper: PMC6662497
